Paper: PMC3548755
Gene lists read by software from the paper's tables and supplementary files (Rummagene). Names were converted to human gene symbols, whatever the organism studied; row order is not kept.

Column: 1756-9966-31-85.nxml--Symbol; 1756-9966-31-85.pdf-3-Symbol
Caption: the U-87 MG glioblastoma cell-line. To identify glioma-associated antigens, a total of 5 × **1**  Genes identified by SEREXABC1ANLNATP5BCTNNAL1CDV3CENPFC14orf145F3CCDC86CCNG1EEF1A1FTH1FTLHNRPCHOXB2KIAA0146MIFM-RIPNOL8OFD1PMS1RBBP8RPLP0RAE1STK3SH3GL1SC65TAF7TLN1TGFBIUNC45A
Genes (30): PMS1, P3H4, UNC45A, STK3, HNRNPC, CEP128, EEF1A1, MIF, FTH1, CENPF, CTNNAL1, TAF7, SH3GL1, CCDC86, SPIDR, FTL, HOXB2, MPRIP, F3, RBBP8, RAE1, CDV3, ATP5F1B, NOL8, TLN1, TGFBI, ANLN, OFD1, CCNG1, RPLP0
